Paper: PMC3170575
Gene lists read by software from the paper's tables and supplementary files (Rummagene). Names were converted to human gene symbols, whatever the organism studied; row order is not kept.

Column: 1746-1596-6-79.nxml--Marker
Caption: were shown in Table 2. The summary of immunophenotypic features were demonstrated in Table **4**  Summary of immunohistochemical results of the 22 cases of extranodal NK/T-cell lymphoma, nasal typeCD3CD20CD5CD7CD4CD8βF1CD56CD57TIA-1Granzyme BPerforinCD45CD43CD30ALKOCT2IRF4/MUM1
Genes (11): CD8A, TIA1, PTPRC, SPN, B3GAT1, CD7, NCAM1, ALK, CD4, CD5, TNFRSF8
